Gene lists read by software from the paper's tables and supplementary files (Rummagene). Names were converted to human gene symbols, whatever the organism studied; row order is not kept.

Genes (20): MAPK8, MMP9, MMP2, PTGS2, EGFR, SRC, PIK3CA, PPARG, ERBB2, HIF1A, JAK2, TNF, ALB, VEGFA, TLR4, MTOR, AKT1, MAPK1, ESR1, STAT3
Column: DataSheet_1.docx-1-Gene_Symbol
Caption: also identified TLR4 as a possible target for DO in the treatment of NASH (**Supplementary Material**)  Click here for additional data file

Paper: PMC9968977
